Paper: PMC13576881
Source: Rummagene, which extracts columns of genes from supplementary tables. Genes are given as human symbols even where the study used another organism, and not in the table's order.

Column: PATH-270-163-s002.xlsx-fCpG_sites-UCSC_RefGene_Name
Genes (258): ACBD4, ADAMTS8, ADGRD1, AHNAK, AHRR, ALDOC, ALOX12B, ALPK3, ANK1, ANKS1B, ASIC2, ASPG, ATP10A, B4GALT6, BARHL2, BDNF, BHMT2, BNC1, CA10, CA3, CACNA1H, CACNG7, CCDC152, CD6, CDH13, CDKN1B, CELF2, CFTR, CHRNB1, CNPY1, CNTNAP4, CNTNAP5, COG2, COL11A2, COL18A1, COL23A1, COL5A1, COMP, COX19, CUX1, CXXC5, CYP2A7, CYP2E1, CYYR1, DCBLD1, DGKI, DIO3, DIP2C, DLGAP1, DLGAP2, DLX4, DMRTA2, DPEP1, DPP10, DPP6, DYM, EBF1, EBF3, EN1, EPHA10, EPS8L1, EVX2, FAM110B, FHIT, FOXA1, FOXD3, FOXG1, FOXK1, FOXN3, FOXP2, FRZB, FSTL3, FUT9, FYN, GALNT10, GALNT2, GALR3, GATA6, GATD3, GCSAML, GFI1, GLT1D1, GNG4, GOLT1A, GP6, GPNMB, GPR101, GRM3, GRM5, GSE1, GSX1, H2AC14, H2BC12, H3C1, HHEX, HIF3A, HLA-F, HMCN1, HMX3, HOXC13, HOXC4, HOXC9, HOXD3, HOXD8, HPSE2, HS3ST1, IGLON5, IRS1, JAK3, KCNIP2, KCNK2, KLF2, KLHL35, LDHC, LHFPL4, LHX9, LIPH, LMTK3, LMX1A, LRRC3, LTBP2, LTF, LYNX1, LYPLAL1, MAML2, MARCHF1, MARCHF10, MAST1, MED27, MEIS2, MEOX2, METTL21C, MFHAS1, MGAT4C, MGMT, MLH1, MSC, MYT1L, NAV1, NEFH, NFATC1, NFIX, NID2, NKAIN3, NMBR, NRN1, NRXN2, NTM, NTNG1, OPCML, OR10G2, OR2G3, OR9Q1, OTOL1, OTP, OTX2, PAX3, PBX2, PCDH11X, PCDHB13, PCDHB14, PCDHB3, PCDHB6, PCDHGA4, PDXK, PDZRN4, PENK, PITPNM3, PITX2, PLEC, PLEK2, PLEKHA4, POU6F2, PPP1R17, PRDM13, PRKCQ, PRKCZ, PTPRD, PTPRE, PTPRN2, PUS3, RAI1, RASAL1, RASL10A, RBM19, RBPJL, RCSD1, RECK, RGMA, RIPOR2, RNF212, RPP25, RSPH9, RTEL1, RUNX3, SATB2, SDK1, SEPTIN9, SH3RF1, SHANK2, SIGLEC15, SIM2, SLC16A11, SLC17A7, SLC35F1, SLC51B, SLC7A8, SLC8A1, SMIM3, SMPD3, SOCS2, SP6, SPATA13, SPMIP8, SPRY2, SPSB4, STAP2, STX1B, SULT1C4, SYNPO2L, TAC1, TACR3, TAFA2, TAGLN, TBCD, TCAF1, TENM4, TEX14, TFAP2D, THY1, TMC4, TMEM200A, TMEM216, TNFRSF4, TNFSF13B, TNIK, TNIP3, TNS1, TRIM15, TRIM17, TRIP4, TRPA1, TYR, UBE2L6, UBE2QL1, USH2A, VIPR2, VSTM2A, WNT6, WT1, ZFHX3, ZFR2, ZMAT4, ZNF233, ZNF423, ZNF521, ZNF578, ZNF814

Column: PATH-270-163-s002.xlsx-fCpG_sites-UCSC_RefGene_Name_1
Genes (1112): A2ML1, AASDHPPT, ABCB11, ABCB9, ABCC12, ABCF1, ABCF3, ABHD3, ACAP2, ACHE, ACOT7, ACSL1, ACYP2, ADAMTS20, ADAMTS9, ADGRA1, ADGRB1, ADGRB2, ADGRF5, ADM2, ADORA1, AFF1, AGAP1, AGBL2, AGMO, AGPAT2, AGPAT3, AGXT2, AHNAK, AHR, AHRR, AKAP6, AKR7L, ALDH8A1, ALG14, ALKAL2, ALLC, AMBN, AMER2, AMN, AMN1, AMPD3, ANK1, ANKFN1, ANKS1B, AOPEP, APBB2, APCS, ARB2A, ARFGEF3, ARFIP2, ARHGAP25, ARHGAP27, ARHGEF1, ARHGEF10, ARHGEF7, ARL5C, ARNT2, ARSB, ART3, ASAP1, ASAP2, ASB13, ASCL4, ASS1, ASTN2, ATG4B, ATP10A, ATP11A, ATP13A4, ATP2C2, ATP6V0A1, ATP6V1C1, ATP8A2, ATP8B2, ATP9A, ATXN10, AURKC, AUTS2, B3GALNT1, B3GAT2, B3GNT7, B4GALNT4, B4GALT7, BABAM1, BABAM2, BANP, BBS7, BCAS3, BCKDK, BDNF, BEND4, BEND6, BHMT2, BLTP2, BORCS5, BRCA1, BRME1, BTBD3, BTN3A1, BTNL8, BTRC, C19orf38, C1QL3, C1orf210, C1orf35, C2, C2orf66, C5AR1, C6orf62, CACHD1, CACNA1A, CACYBP, CADPS2, CALHM3, CAMTA1, CARD14, CARMIL1, CARS2, CASQ2, CBFA2T2, CBLN2, CCDC106, CCDC142, CCDC178, CCDC183, CCDC27, CCDC28B, CCDC3, CCDC40, CCDC88C, CCL28, CCNY, CCR8, CCSER1, CD28, CD300LB, CD302, CD34, CD58, CD74, CDH23, CDH6, CDH7, CDK6, CDKN2C, CECR2, CELF1, CELF4, CEMIP, CENPB, CEP112, CERS2, CFAP126, CFAP141, CFAP300, CFB, CFHR1, CGN, CHCHD6, CHI3L1, CHIA, CHMP2B, CHMP3, CHN1, CHRM1, CHRM2, CHST8, CILP2, CIMAP1D, CIMAP3, CLASP1, CLCC1, CLCN1, CLDN5, CLEC4D, CLIC5, CLMB, CLTC, CLYBL, CMC1, CNIH1, CNN3, CNNM2, COL11A2, COL15A1, COL18A1, COL25A1, COL26A1, COL27A1, COL2A1, COL6A6, COLGALT2, COX18, COX6A2, COX7A2, CPD, CPEB1, CPLX2, CPNE1, CPS1, CPTP, CPVL, CPXM2, CRACR2A, CREB5, CRH, CRIM1, CRTAC1, CRYBA4, CSMD3, CST11, CST2, CST8, CTDSPL, CTNND1, CTSO, CTTNBP2NL, CUX1, CX3CR1, CXCL10, CYB561, CYLD, CYP26C1, CYP2D6, CYP46A1, CYRIA, CYTH3, CYTIP, DAB1, DAD1, DAO, DCAF4L2, DCK, DCPS, DDAH2, DDX31, DDX39A, DDX54, DDX6, DEDD2, DEPDC5, DEPP1, DEPTOR, DERA, DGKB, DGKQ, DIO2, DIP2C, DLAT, DLGAP2, DMGDH, DMTN, DNAH6, DNAH8, DOCK9, DOK6, DPM2, DPP10, DPP4, DPP6, DRAXIN, DRGX, DSCAML1, DSG3, DSP, DST, DTNA, DUSP6, DYNC1H1, DZIP1L, EDARADD, EDEM3, EDIL3, EDNRB, EEF1A2, EEF1B2, EEPD1, EGFLAM, EHMT2, EIF5A2, ELANE, ELAVL3, ELAVL4, ELF1, ELFN1, ELMO1, ELOVL4, ELOVL7, EMB, EML4, ENAH, ENOX1, ENPP7, ENTHD1, ENTPD3, EPB41L5, EPHB1, EPM2AIP1, EPN1, ERICH1, ERICH5, ERP29, ESR1, ETFBKMT, EVC2, EVL, EVX1, EXOC6, EYA4, EYS, F7, FABP2, FADD, FAM110D, FAM124A, FAM131C, FAM171A2, FAM204A, FAM228A, FAR2, FBXL17, FBXL7, FBXO21, FBXO30, FEZ2, FGF1, FGFR2, FILIP1, FIMP1, FIS1, FKBP1B, FKBP2, FLOT1, FMO2, FNBP1L, FNDC1, FNIP2, FOLR1, FOXJ1, FOXN3, FOXR1, FRMD4A, FRMD4B, FRMD6, FRMPD2, FXR2, FXYD3, FZD5, GABBR1, GABRB3, GALK1, GALNS, GALNT17, GALNT18, GALNT7, GALNTL5, GALR1, GAS2, GATA3, GATA4, GCKR, GCNT2, GEMIN5, GEN1, GFI1B, GFPT1, GFRA2, GIPR, GJD4, GLI2, GLIPR1, GLRB, GLT1D1, GNA11, GNAI1, GNAS, GNG7, GPATCH11, GPATCH4, GPHN, GPNMB, GPR137B, GPR162, GPR176, GPR179, GPR19, GPR25, GPR39, GPR83, GPR85, GRB7, GRIK2, GRIN1, GRIN2A, GRK1, GSE1, GSS, GSTM4, GTF2E2, GTF2F2, GUCA1A, H1-1, H2AC16, H2AJ, HAO1, HECW1, HEPHL1, HEY1, HHIPL1, HHIPL2, HIBADH, HIVEP2, HLA-DOA, HLA-DRB1, HLA-F, HMHB1, HOXA2, HOXA4, HOXB13, HOXC4, HOXD1, HOXD10, HOXD11, HOXD4, HPF1, HS3ST5, HSD17B13, HSPA1L, HSPA5, HSPB9, HTR3B, HTR3E, ICA1, ICE1, ICOS, IDO1, IFT46, IFT81, IGF1R, IGFL3, IGSF9B, IKZF1, IKZF4, IL12RB2, IL17C, IL18, IL27, IMPG1, IRGC, ISL2, ITGA1, ITGA6, ITPKB, ITPR2, IZUMO4, JAK3, JARID2, JDP2, JHY, JMJD4, JPH1, JPH4, KALRN, KANK4, KANSL2, KASH5, KATNAL2, KBTBD7, KCNA5, KCNC2, KCNE3, KCNG3, KCNH6, KCNIP4, KCNJ5, KCNJ9, KCNMA1, KCNQ1, KCNQ2, KCNQ3, KCP, KCTD2, KDM2B, KDM4C, KIAA0586, KIF15, KIF19, KIF1B, KIF2A, KIF5C, KIFC2, KL, KLF14, KLHL14, KLHL27, KLK1, KLK9, KLRB1, KRT1, KRT222, KRT39, KRT4, KRT7, KSR1, L3MBTL2, LAMC3, LARP4, LCE1D, LCK, LDAF1, LDB3, LDHAL6A, LDHC, LGALS3, LHCGR, LHX4, LHX6, LIPC, LLGL2, LMAN2L, LMO1, LMO4, LMTK1, LMTK3, LRP1B, LRRC2, LRRC7, LSAMP, LTBP1, LXN, LY6G6C, LYN, M1AP, MAB21L2, MACC1, MACROD2, MAFF, MAG, MAJIN, MAN1A1, MAP3K3, MAST1, MAT1A, MAT2B, MATK, MBNL2, MBP, MBTD1, MC5R, MCF2L, MCF2L2, MCUB, ME2, ME3, MEGF6, MEIS1, MEN1, MERTK, MESP1, METAP2, METRN, METTL16, MFAP1, MFAP3L, MFSD2B, MGMT, MGST1, MIER1, MIER2, MKS1, MLKL, MORN1, MOS, MPP3, MPPED1, MPZL2, MRC2, MRPL15, MRPS18B, MS4A15, MSANTD1, MSI2, MSMO1, MTBP, MTCL1, MTHFD1L, MTMR6, MTPN, MTUS2, MUC4, MUCL3, MYF5, MYL1, MYLK, MYO15A, MYO3B, MYORG, MYRIP, MYT1L, MZF1, NAALADL2, NADSYN1, NANP, NAV1, NAV2, NBL1, NDUFB7, NDUFC2, NDUFS5, NEDD4L, NEO1, NEU1, NFASC, NFE2L3, NHP2, NHSL3, NKD2, NKIRAS2, NODAL, NOL4L, NOL7, NOS3, NOTCH4, NPAP1, NPAS3, NRBP2, NRF1, NRG1, NRXN3, NSMCE2, NTM, NTN1, NUDT8, NUP98, NUPR1, NXN, NXPE1, NXPH3, NYAP1, OBSL1, OC90, OCLN, OOSP2, OPA1, OPN5, OR10A6, OR2B2, OR5B12, OR9I1, OTX1, OTX2, OXR1, P2RX3, PABPC1L, PACRG, PADI1, PAG1, PAH, PANK2, PAPSS1, PARM1, PARP15, PATJ, PAX6, PAX7, PBLD, PBX1, PCDH15, PCDHA6, PCDHB11, PCDHB3, PCDHGA2, PCDHGA4, PCGF3, PCMT1, PDE4D, PDE6B, PDK4, PDLIM4, PDSS2, PEG3, PELI3, PER2, PERM1, PEX5L, PGAM1, PHETA1, PHETA2, PHGDH, PI16, PI4KA, PIANP, PIGS, PIK3C2G, PIK3R5, PILRA, PIP5K1B, PIWIL1, PKHD1, PKMYT1, PKN1, PKP3, PKP4, PLAGL1, PLEKHA5, PLEKHA6, PLEKHH2, PLEKHO2, PLOD2, PLPP1, PLXDC2, PLXNA4, PNKD, PNPLA1, POGZ, POP1, POPDC2, POSTN, PPARD, PPFIA2, PPP1R14D, PPP1R16B, PPP1R17, PPP1R18, PPP1R3B, PPP4R4, PRDM1, PRDM13, PRDM16, PRDM7, PRDM9, PRKCA, PRKD3, PRMT3, PRNP, PROSER3, PRPF18, PRR5-ARHGAP8, PRSS35, PRSS50, PRUNE2, PSG4, PSKH1, PSMB9, PSMD11, PTGS1, PTK2, PTPN3, PTPRA, PTPRG, PTPRN2, PTPRU, PXDNL, PYCARD, PYY, QTRT2, R3HDML, RAB11FIP1, RAB20, RAB27A, RABEP1, RAD21, RADIL, RAET1E, RAPGEF6, RASGEF1C, RASGRP1, RASGRP4, RASSF5, RBBP4, RBFOX3, RBM33, RBM46, RBM47, RBMS1, RCVRN, RDH13, RDH8, RDM1, RERE, RESP18, REX1BD, RGS9, RHBDL3, RHCG, RIOK3, RIT1, RMDN3, RNASE1, RNASEH1, RNF11, RNF144B, RNF182, RNF207, RNF220, RNF39, ROBO3, ROR1, RORA, RPH3AL, RPL32, RPL5, RPS18, RPS7, RPUSD1, RRAS2, RREB1, RSL1D1, RTKN, RTN4IP1, RTP1, RUBCN, RUBCNL, RUNX3, RWDD3, S100A2, S100Z, SACK1D, SACK1H, SCAP, SCARB2, SCG3, SCN3A, SCN5A, SCNM1, SDCBP, SDK1, SDK2, SEC14L5, SEC31B, SEMA4B, SEPTIN10, SEPTIN4, SERGEF, SERINC5, SERPINB1, SERPING1, SETMAR, SF1, SFRP1, SGO2, SH3GLB1, SHANK2, SHC1, SHFL, SHISA3, SHROOM1, SHROOM3, SIM2, SIVA1, SIX1, SKAP2, SLAMF1, SLC12A6, SLC15A2, SLC16A3, SLC16A9, SLC17A9, SLC22A10, SLC22A25, SLC25A2, SLC25A28, SLC26A1, SLC2A5, SLC34A1, SLC34A3, SLC35A3, SLC35C1, SLC35F3, SLC38A4, SLC39A11, SLC44A4, SLC4A5, SLC51B, SLC5A12, SLC6A12, SLC6A3, SLC71A1, SLC7A11, SLC7A9, SLC9A1, SLC9A9, SLFN11, SLFN12, SLITRK5, SLN, SMAD2, SMAGP, SMC1B, SMCO4, SMURF1, SNCAIP, SNRNP27, SNRNP70, SNRPF, SNTB1, SNX29, SNX7, SOCS6, SORBS1, SORCS1, SORCS2, SORT1, SOWAHB, SOX7, SP4, SP6, SPAG6, SPIDR, SPIRE2, SPMIP5, SPNS1, SPNS2, SPOCK2, SPSB3, SPTBN4, SRGAP3, SRPRB, ST6GALNAC3, ST6GALNAC5, ST7, ST8SIA1, ST8SIA4, STAC2, STARD13, STARD5, STARD9, STAT3, STIM1, STK10, STMN1, STOX2, STRBP, STX18, STYK1, SULT2A1, SULT2B1, SUN3, SYBU, SYCE1, SYCP2L, SYNDIG1L, SYNGAP1, SYNPO, SYT7, SYT9, TAFA1, TAOK3, TAP2, TAX1BP3, TBC1D21, TBCD, TBPL2, TBX1, TBX4, TC2N, TCF21, TCF7L1, TDRD9, TEAD4, TECTB, TEDC2, TENM2, TENT5A, TENT5B, TEX2, TEX26, TFEB, TFF1, TGFBR3, TGM3, TJAP1, TLE2, TLE5, TLK2, TMCC3, TMEM108, TMEM120B, TMEM132D, TMEM132E, TMEM151A, TMEM151B, TMEM158, TMEM175, TMEM179, TMEM179B, TMEM215, TMEM216, TMEM88, TMEM9, TMOD4, TMX2, TMX3, TNFRSF13C, TNFRSF18, TNFRSF6B, TNFSF11, TNFSF13, TNK2, TNXB, TOM1L1, TOMM5, TP53, TP73, TPD52, TPM3, TPO, TPST1, TRAM2, TRAPPC9, TRDN, TREM2, TREML1, TRIM24, TRIM26, TRIM27, TRIM40, TRIM63, TRIP10, TRPM2, TRRAP, TSBP1, TSNARE1, TSPAN15, TSPAN18, TSPAN5, TSPAN9, TSSK2, TTBK2, TUBA1A, U2AF1, UBASH3B, UBE2D3, UBE2E2, UBE3B, UBE4A, UBOX5, UBR7, UCN2, UGGT2, UNC5C, UNC79, UNK, UQCRFS1, USH2A, USP2, USP21, USP44, UTP11, VAT1, VCAM1, VCL, VEPH1, VNN1, VPREB3, VPS37B, VPS39, VSIG2, VSIR, VSNL1, VSX1, VTCN1, VWA1, VWA2, VWA5A, VWA5B1, WDFY2, WFDC13, WIF1, WNK4, WNT10A, WSCD2, WT1, WWP2, XPNPEP1, XYLB, YAE1, ZBTB16, ZBTB20, ZBTB39, ZBTB44, ZDHHC14, ZFAND3, ZFP41, ZFP42, ZIC5, ZIK1, ZKSCAN7, ZNF140, ZNF236, ZNF239, ZNF26, ZNF283, ZNF345, ZNF385B, ZNF395, ZNF423, ZNF529, ZNF530, ZNF577, ZNF608, ZNF629, ZNF672, ZNF709, ZNF766, ZNF827, ZNF84, ZNF843, ZSCAN16, ZSWIM3, ZYG11A
